Source: Rummagene, which extracts columns of genes from supplementary tables. Genes are given as human symbols even where the study used another organism, and not in the table's order.

Genes (2005): TMEM158, TEC, PLEKHA3, SLC33A1, ARHGAP35, PGPEP1, HIC1, TRUB1, ZNF785, DNAJB9, ETNK1, ZNF425, RHBDL2, HIF1AN, TYMS, GPR137, PTPN13, ARRDC4, CATSPER1, KLHL28, MITF, NSF, COL23A1, SLC38A6, AKAP12, SLC25A16, GP5, RAN, RAB27B, RALA, APOM, APBA1, NDUFB1, GNA13, STAT6, NHLRC2, VMA21, CLC, EGR1, APPBP2, TBC1D22A, CLCN6, LYG2, CTTNBP2NL, CD28, UNC5B, MAML1, PPP2R3B, SMC3, FOXP1, LTV1, CTDSPL, LPIN2, TMEM65, ATF4, ALG10, CUTA, ENDOD1, UEVLD, MPV17L, ADAM10, ARL6IP1, IL6ST, IGIP, NFE2L2, OSTM1, RPS9, SIAE, ARMC10, GPR146, FSTL4, NCKIPSD, TAS2R14, MAPK1IP1L, ASF1A, NUDT3, DUSP28, ENTPD5, TUBB4B, ATG16L2, SLX4, ZNF121, NRGN, ATP9B, ZBED3, KSR1, CSF2RB, ZBTB6, DOT1L, PHACTR3, ZCWPW2, PELI2, NTAN1, TMEM106C, LANCL3, RHOF, CD274, NFATC1, SPATA13, MCM3, RNF43, AIF1, CYP1B1, C4orf33, BCL2L2, TNIK, ZER1, SH3TC2, KAT2B, ZBTB34, RBFOX2, ACSF3, ERCC5, RYBP, PLEKHG6, LRP12, BCL2L14, ARHGAP31, PEX12, PSMD1, ZNF134, TBC1D9, YY1, AHSA1, UBXN2A, RB1, VMAC, SGPP1, HIBCH, SLC30A4, CATSPERG, MYL12A, BMP6, PLA2G6, PELO, TAP1, VSIG2, SLC16A13, WNT5B, NECAB1, ARHGAP18, HLA-DMA, MSH6, PLAGL2, HECW2, RGS16, C1GALT1, YBX1, GIPR, ZFP36, CMC1, ABCB7, TMEM167A, ARL5B, WDR46, CLVS1, CDC45, DCBLD2, VMP1, COX20, CPAMD8, KCNN3, PSMD14, PLXNB3, KLHL15, DYNLT3, CCT3, TMX4, FUT8, ITGB5, SLC44A1, KCNJ1, ADIPOR2, MIER2, CLMP, ASF1B, DUS4L, SLFNL1, SLC9A4, LDHA, PCSK6, IKZF1, BARD1, FZD1, SRSF7, ANKRD52, SPSB1, TRAK2, DENND2C, GAPDH, PYGB, CCDC9, RASL11A, MCM7, TMEM170B, SQLE, DTD1, IPMK, LMOD3, RNASE2, CRHBP, GRIN2C, DUSP7, ABHD15, AGBL3, NOG, MYC, DDX39B, SCAF1, ITIH2, NEXN, FAM114A2, SLAMF1, CLNK, GRK4, COL11A2, KPNA6, SLCO1C1, LOXL3, MAN2A1, LHX4, ANO6, SLCO4C1, ZNF428, TSPAN32, PCBP1, PPFIA4, SPRYD4, GCOM1, SPTSSA, MECP2, NBEAL1, ASTN2, RABL3, TNFAIP1, HLA-B, PLEKHF2, STX1A, GIPC3, SEL1L, ARHGAP24, HES6, SRSF9, PPM1L, NEU1, PLA2G3, ARHGAP10, STXBP5L, PRMT5, ATP1B2, LRRC32, HSPA8, TFE3, TAF5, NRIP1, OPA3, CITED2, TSLIG3B, ZNF219, PTK2, FSD1L, DNAJC3, MYEOV, C8orf76, PFKFB2, TJP1, MYADM, E2F8, OPLAH, IL17RA, NLRP2, CCDC82, HIF1A, UBASH3A, ATP6V1A, CHD4, CALD1, ITGAX, CLEC10A, WASF2, RAB11A, MED13, GOLGA5, FLNB, WDHD1, PWWP2A, TCF7, MANEA, RRP8, TTLL3, SCNM1, CIITA, ADAM32, POU2F3, RPAP2, MAP1B, AVL9, UBE2F, TUBA1B, PRKCA, PRPS1, RAP2B, TUBE1, E2F7, IGFBP5, PITPNC1, SPC25, ENTHD1, FAM120A, C10orf88, HIRA, PHF10, CYTH4, THAP2, ATP6V0A1, KCTD13, VGLL4, CABLES2, DNAJC15, RPRD1A, GPR141, HELLS, PRPF31, TAPBP, BRI3BP, NME2, KLHDC1, ITGA2B, WNT2B, IQCC, ANGPT1, CEPT1, VDR, SUCNR1, PRKRIP1, NFIB, SKAP2, SNTB2, TRIM4, BRAP, C2CD2L, CDHR1, RPL21, DEFA4, GABRE, PIGV, LURAP1L, LYRM7, WIPF2, DMGDH, SYNGAP1, TCTN1, ZNF469, SEMA4B, KCTD5, TAB3, SERPIND1, NOP14, TAF13, RFX2, TIMELESS, TRIM58, PPP1R15A, MEF2D, NIPAL2, DTX4, EARS2, PPM1G, DLGAP2, SLC24A3, CTNND1, TET3, PRRT2, DNAJB2, SIDT1, ANKRD45, PADI4, TUBB, PRCD, C3orf70, PDLIM7, SMYD3, EHMT2, MIDN, WBP11, TBPL1, AIFM1, INO80D, PAX5, ZNF354A, PLEKHH1, LMTK3, ZFPM2, ADRA2A, ZSCAN5A, TRIM69, DUOX1, VLDLR, MECOM, SIGLEC1, PARN, TCF20, KIF18A, MAPK8IP3, EPX, SAP30, SLAIN2, BCL7C, ABR, LIG1, PPP1R9B, SARNP, RP2, SSH1, LIPH, HNRNPUL2, FAABTP, MYLK, SIK1, SMG8, CD163L1, CMIP, FAM111B, VPS26B, OPHN1, ELF2, NEUROG1, C10orf71, COMMD2, CLCN4, FRRS1, CD36, FOXN2, DNAJB6, PIR, CCNE1, KHSRP, THNSL1, AGPS, TMEM242, PDE8A, RBM15, ZNF155, NDUFA5, VCPIP1, VCL, TSPAN33, CD34, DCAF16, KIRREL3, GTF2E2, MAB21L3, C11orf65, DNAJB11, FAIM, ETV3, AFAP1, CSNK2B, DDT, NOP56, MSH4, SCD, URB2, MLXIP, KLHL36, MFSD12, CDCA5, RRM1, EAF1, UGGT2, NPEPL1, PPP1R18, MSI2, AMOT, IGF2BP1, EBNA1BP2, BEST1, SLC9A9, EIF1AD, GIMAP6, ZBTB39, MRPS30, FBLIM1, DGKI, HSPA13, TTC7B, ARID5B, NAV2, PDGFB, ACRBP, CD9, SLC35G1, RPL36A, SAMD4A, KIAA0040, ABCC6, CGRRF1, KIF5B, PGAM4, RSPH9, RIMKLA, PABPC3, ITGAD, ACOT7, ACLY, CCDC122, ACY3, DPY19L1, TUBA1C, CCDC106, PHAX, THBS1, USP12, SALL2, CCDC15, GLUD2, SEL1L3, GRIK4, FOXJ1, RBPJ, UFM1, B4GALT1, SCLY, CR1, EEF1D, MXD1, PDGFRA, EID1, TIMM22, MAP3K13, TRIB2, SLC2A10, ZNF397, FRAT1, GFI1, CBS, TBCEL, ARRDC5, TMED8, EFNB2, PIK3R5, GRAP2, EID3, TRAPPC12, SH3BP1, MYBL2, MIPOL1, PTGIR, SUGT1, NCAPH, DCTPP1, CD226, RING1, PHGDH, ICAM2, SNED1, PLS3, KLHL29, TMEFF2, FOS, SPC24, MAST4, LUC7L2, ASAP2, FHOD1, DIRAS1, NCAM1, RUFY1, NUDT15, RAB10, ABCA1, MICB, LDHD, SLC27A3, TREML2, NACC2, SERBP1, BDNF, MAN1A2, LIPC, MMD, SH3PXD2A, ITPRIPL1, LPGAT1, TTYH2, C2orf69, EXOC8, CEBPB, RGS18, HS2ST1, RPS18, TMEM165, HSBP1, PPP1R10, BCL3, CDC42BPB, CCDC57, DBT, CREBL2, WDPCP, DNM3, ANGPT4, TBC1D24, RBMXL1, PTH2R, CSTF2T, EIF3C, GNG7, POC1B, PNRC1, SRF, CACNA1F, SNAI3, WLS, LSM3, SPDYA, MTMR10, ELF4, CNGB3, ZC3H3, ITGB3, CBX7, SNX29, FOSL2, NDUFA1, MRPS18C, ABHD16A, NOTCH2, PKD1L2, MSH5, PPTC7, ALAS2, TAMM41, FOXJ2, KLF9, PTPRJ, CCDC88B, CCDC159, RAPGEF4, PIK3C3, SSRP1, SMARCA5, ERN1, CHMP3, TAF3, SLC25A5, SLC7A1, TMX3, CREB3L1, ALDH7A1, CXCL2, B9D2, SYDE2, ACP6, YOD1, DEPDC4, CENPF, SYT11, DAB2, ANKMY1, DGKH, ZNF600, CDC20, PMF1, MXD4, C3, BCAN, MBOAT2, AZU1, TSPYL1, RAMP1, GSTO2, SPIN4, TLN2, TRPA1, NR4A2, AGFG2, SELP, GPSM3, RAD17, DDX1, TOM1L2, CEP78, L3MBTL1, DAXX, CABP5, SFRP4, PRKG1, NFKB1, NPM1, ANO2, LACTB2, MAP3K12, GRIN2D, VWA3B, SULF2, FITM2, U2AF1, MEIS1, SPIRE2, ATF1, DNAJC30, QTMAN, EFHC2, TPI1, TRPC1, KALRN, CLCN3, GFOD1, MYL9, SAMD4B, TRIM8, APLF, TGFB1, ALDH1A2, NOTCH1, ZFP57, KCTD10, LEPROT, MOB4, DHODH, SERPINE1, ARHGAP11A, ZBTB7A, STOML2, CLSTN2, CLIP2, CLSPN, NBEAL2, RPSA, PTBP2, USP24, SESTD1, TTLL4, TBK1, PARD3, EIF4H, SNAP29, RAB3C, GNL1, RUNX3, PPP1R3D, MAGI2, ERMAP, RAB21, TXK, RBBP7, INO80B, TMOD3, PBX1, ILF2, FARP2, PIGG, PGS1, PSMB8, SYT15, FZD4, NFATC3, NANP, CXXC4, RAB14, FAM171A2, NDC80, DKC1, MMS22L, SLC39A9, TMEM50B, PAQR3, RGS6, NAPEPLD, SMARCA1, CTNNBL1, PAOX, SLC2A9, ZMIZ2, GREB1L, IGFN1, IRX3, LAMA5, BRAF, CA13, CDKN2D, RAB11FIP3, SPI1, SLC35A3, GNG8, TRIM35, PLXNA4, MSTO1, EREG, SIGLEC6, KANSL1, BCAR3, FBXO48, SLC7A6OS, PRR5L, ACTL6A, CASP7, TMEM60, CLP1, IMMP1L, TBXAS1, COX16, C3orf80, SHCBP1, NFKBIA, SBNO2, RCN3, TBX19, IRGQ, ST3GAL3, RFX1, STRN, ANKRD55, ATP2B2, AP3S2, IRF1, SH3BGRL2, GNAQ, CLMN, CCHCR1, MMP24, MTFR1, RNF217, HIPK2, ENPP4, CD99, PRR3, WDR5B, PPIC, TMEM45A, EIF4EBP2, SAE1, DENR, KIAA0513, VEGFA, ARPP21, RFC4, TC2N, CLEC16A, KBTBD7, RAP1B, SNAI1, SAMD1, SSR3, CCDC157, E2F3, MTHFD2L, SLC6A4, DGKD, PCSK7, COL6A3, ZNFX1, SDC4, CBL, UBR1, LENG8, SSH2, ASB3, CHD5, VNN1, YARS2, GNL3, KLF13, PCSK1N, SREBF1, PEAR1, ACAP2, CD69, MARS2, ACCS, RNH1, XKR6, SERINC1, GMCL1, CBX6, CCT7, EIF2AK3, ZFP28, GPM6B, B4GALNT3, PAWR, ENAH, CDC5L, FAM174A, RHBDF1, PAPOLB, ZNF385D, ARHGAP21, KCNQ4, CAMK2D, PNPLA3, HNRNPAB, RASD1, PCGF5, DCDC2B, YWHAQ, RAB9B, SPINK2, SLC37A2, NAP1L5, PLA2G4C, NOMO1, DCAF12, ZNF844, DAAM1, RGCC, CDC14B, TPST2, NDST1, IL18BP, TAP2, MBP, GTF2IRD2, ISOC1, LOXL2, OSCP1, LST1, DNAL1, ARHGAP6, CCT2, SPTBN1, FER, IRF2, PIK3CB, TLK1, LIMD1, KCNMB1, SPRY3, EGLN2, TECPR2, RRS1, ZNF672, EEPD1, SLC35B4, ECHDC2, DAPP1, KITLG, APOBEC3B, SPIB, DPF3, HMGA2, CCDC136, SYT17, IRF7, UBE2H, MX1, FASN, PDGFA, BBIP1, ATP8B2, LSM14A, GPX1, ZNF233, ZNF175, PLXDC2, SLC9A8, KLHL23, SMAD3, MOB1B, FCER1G, TSHR, IRS1, MYOM1, FBXO40, TMEM108, HPSE, TMEM63A, ARHGEF3, PLGLB2, C18orf54, PPARD, P2RX1, DNAJA1, BTG2, DDI2, ARL5A, SLC1A1, ZNF354C, CRLF3, MZF1, PVR, FRMD3, EPM2AIP1, CDCA7, PPM1K, ERGIC1, SERPINE2, DHRS12, DCAF10, LNPEP, GLYATL1, TUSC3, BDP1, RGP1, PHB2, IRAK1BP1, ARL10, HS1BP3, NFE2, SVIP, UBAP2L, ARHGAP19, PLEKHM1, TSPAN18, FRMD4B, ATP2C1, RGS9, SLC29A1, SLC2A13, KBTBD8, BABAM1, RPL36AL, GPS2, C17orf67, GCNT4, DNAJC9, PHRF1, NRG2, RHCE, DGKG, PTPN11, DDA1, FCGRT, FUT1, TMEM67, ZXDB, FCHSD1, LGALS12, POFUT4, GCLM, HNRNPF, GNAZ, RAB30, KCNE3, SHROOM4, RFESD, VARS2, PILRA, PRRC2A, ELANE, DDX50, ABCA7, SIGMAR1, ASS1, ITPKB, PLA2G12A, ZBTB37, WHR1, PDXDC1, GP9, ATP6V1D, ABHD13, MEGF11, SERPINF1, EIF5A2, MTBP, SRXN1, NDFIP1, SLC12A7, CENPP, PRG2, DNAH10, AHCY, SPRED2, XRCC2, FAM120B, SRRD, HDLBP, ATP6V1E2, PYCR1, HERC4, LCP2, EIF4G1, GLI1, SERTAD1, MRPS24, MYCBPAP, SPDYE1, CHIC2, COMMD6, MAK16, ITPK1, RRAS, ELMOD2, ESYT3, ANKH, PPP1R11, SLC25A45, ADI1, BMI1, PPP1R3B, SERTAD2, ABLIM3, ZSCAN29, FREM1, TUBB1, MYO15B, EML6, SLC2A3, RXRB, IGF2R, NSUN3, AIG1, ASXL3, METAP2, HERPUD1, CHST2, PRIM1, TMEM175, LIPE, PSMC4, ERC2, HSP90AB1, FRA10AC1, PLEKHO1, FADS1, GTF2H2, TPM2, COIL, MBLAC1, USHBP1, PSMB9, GNB5, MED25, CETN2, TSPAN9, PHLDA1, PRMT7, BPTF, RYR2, NLRC5, CETN3, ARL8A, RUNDC1, COL22A1, TMPRSS13, RPL15, PLBD1, CDC123, CDH23, PRPF8, MPZL3, ALDH1L2, FAM20C, QDPR, TSPAN15, TCF7L2, MUC12, DPYD, SLC30A1, TAF5L, HTATSF1, HACE1, XRCC6, ZMYND12, PLXNA3, UBE2G1, SLC16A3, PRKAB2, ARHGAP44, SMAD6, TNFAIP8, LRCH3, ARID1A, FBLN2, POLR1C, TTC39B, CAMKMT, TFDP1, MRPS10, GABBR1, AKR1C1, CTR9, TMEM87B, PSTPIP1, ABCC3, SLC25A48, CIROZ, FAM8A1, C9orf40, C11orf87, C1orf116, CEP41, RUVBL1, DUSP5, STAP1, GATAD2B, MICAL2, SNUPN, CHMP4B, VDAC1, TRAM2, NUCLEOLIN, PRICKLE2, TMEM212, TAOK1, NIPAL1, PSMD10, ARNT2, GNG12, DERL2, VWF, FRG1, FPR3, AMZ1, ZDBF2, IRF4, NDUFA3, MLLT11, HLF, TXNDC12, UBTD1, NFE2L1, REEP3, LMBRD2, RDH11, POLE2, CTSZ, THUMPD2, CCR7, SPINT1, FAM20B, PI4K2B, NFATC2, ORC1, HSPH1, DSCC1, LRRC28, KPNA4, HSPD1, DBNL, ANK3, CARD6, TRA2B, RRP15, EFHB, FAM199X, DACT1, SRPRB, MYCBP, TAF8, MCM10, FNTB, CASS4, GNA14, MRPL41, RHBDF2, H6PD, SLC48A1, WAS, AKAP11, TMC4, SPCS3, TEP1, CNTNAP1, SSX2IP, UNK, ABCD2, TCF3, NUDC, CLTA, WDFY1, XIAP, TNFRSF11A, TBXA2R, NUDCD2, PNPLA7, GPR180, TMEM41A, TK1, ZBTB16, NFKBIL1, CLK2, POMZP3, SCAMP3, STARD4, CDK7, PDGFC, DENND3, UST, AMOTL1, EIF1AX, PDK1, SH3BGRL3, EHD2, HLA-DRA, SLC22A17, LY6G6D, CCDC71L, UBE2E1, LMAN1, ZNF24, AR, VPS25, RYR1, PRKAR2B, CCPG1, ATE1, DNAJB7, MBOAT7, CXCL3, JUND, MED28, ACER3, FBXO3, MREG, SPTB, GSN, C22orf39, KLF3, RTN1, SH3BP5, POLR2J3, C3orf52, TTC34, TSPYL4, NBPF1, TP53INP2, TIFAB, PYGO2, CDK4, CRKL, FBN1, PTGDS, PRDX1, FAAH2, ISCA2, COL24A1, BFAR, RAB33B, IL10RA, AHNAK2, RREB1, ZNF319, SUPT4H1, C8orf33, ABI1, SETD1B, ETV6, FOXO3, OXER1, DNAH2, TRIM32, PLCE1, ELK1, SREK1IP1, PTGER3, PIP4K2A, SLC23A1, DDX24, GTPBP8, BCL6, KCNA3, MYH9, PRDM1, LRRC8C, SSR1, CD40LG, MAB21L2, CNNM2, HLA-DPA1, SYBU, EIF3I, SIN3B, ZFP91, TAF6, RAD51, INTU, GLOD5, VKORC1L1, ZFY, KIFC1, KCND3, PSMA2, ETS1, FAM171A1, HLA-E, UBE2V2, PEX19, MRPL12, PPM1J, ERICH1, ARMC3, B4GALT4, APOL6, TSGA10, MSH2, TM6SF1, ADO, APOBEC3C, GALNT11, OGFRL1, RAC2, PNO1, SMN2, TBX5, LEF1, LRRN2, P2RY12, THBD, EIF4E, C5AR1, MAGT1, CYCS, GPR160, YIPF4, INSIG1, CNBP, CLN8, ACAA2, SCARF1, MAST3, UACA, SMOX, FIGNL1, METAP1D, IPO4, SMAD7, TPX2, GLTP, SLC39A1, HERC2, TMSB4Y, CST7, SLC67A1, MOCS3, TTYH1, CTTN, TAGLN2, F2RL3, PAFAH1B2, GTF2A1, HSPA9, UPB1, HSP90AA1, PTDSS2, PURB, PSMB7, CFD, SFT2D2, C20orf203, ALOX12, GCC1, HRC, STAT5B, MOB1A, RAB8A, CRX, RPL22L1, SRR, DPH1, DR1, ZNF85, MYH10, EFNB1, STIM1, TOP1, PABPC1, FLOT1, SPRYD3, LMO2, CAMTA2, STON1, SLC27A1, ZNF185, RPA2, CNNM3, TNC, CAV2, ZFPM1, MCTP1, SH2D3A, TTC9, LRRC37A2, TFPI, TEX15, RDH14, CLEC2A, MYO7A, SPEG, NCKAP1, TRPM2, RUVBL2, TRIM27, CAD, VANGL1, GGA1, GABRR2, SPDYE3, LSS, ZNF761, EXOC3L4, CHML, TM2D1, CDH6, GATA2, ABI2, RPH3AL, ANGPTL4, CAV3, BTBD19, LCORL, CEACAM21, ANGEL1, ZC3H6, FNBP1L, BAG6, VPS37C, PABPN1, HYDIN, RADIL, GALNT10, RUNX1, VPS52, GNB4, CEP19, PHLDB1, MYH14, PCYT1A, MOB3A, PDZD2, RAB22A, NPAS3, CDH26, BRD2, MMP17, DDOST, ARHGAP1, ULBP1, ERGIC2, ATP8A1, LDHB, GINS1, GLA, RNF122, LRRC58, NFKBIZ, PRDM5, MOB3C, TANC1, GLIS2, STAM2, KDM6B, RASGRP3, MPP7, ADAM12, YDJC, KCTD20, PRICKLE3, RFC2, CST3, ZNF625, SNN, GTF2H2C, ME1, UBASH3B, CPNE5, YWHAG, RNF24, GPANK1, ADAMTS4, CR1L, IER3IP1, C7orf25, FICD, AMACR, MMGT1, CXCL1, SBDS, RNF152, NFKBID, EPHB1, FGD2, PKHD1, C11orf21, MYO1F, TMEM17, HFE, NFYC, AK4, PCNA, POLR2M, ZNF775, PRKCB, ZBTB9, ABCA5, CYB5R4, TRAPPC9, HGD, RFWD3, PEX14, ZNF141, FOXJ3, HEPHL1, LY6G5C, HAT1, RPS10, RFFL, ITSN1, DTX2, FAM32A, SPA17, IGSF6, ILF3, ACYP2, MYD88, XK, EHD4, CNOT6L, PATL2, ZFPL1, CCT5, KIAA1328, NRG1, SORT1, HLX, ARL6IP5, CRK, NUS1, ZNF224, EHD3, LTBP1, NTS, DNAJB8, FOXP3, SRPX2, DCBLD1, ZNF726, HIVEP2, IL27RA, EGLN3, FRAT2, IRS2, PLP2, ZNF813, C5orf15, GFI1B, DDX19B, TSC22D2, ALX4, ING5, VEGFC, AKT1S1, ZNF320, SPTBN2, SKI, TRIM26, GYS2, LRRC71, LSP1, CHRDL1, ROCK2, UNG, STX11, DAPK3, TMEM33, CDS2, PRX, XPNPEP3, R3HDM4, FGF2, TREML1, TRPC6, IGSF22, RABL2A, RAB24, TCF19, PRMT6, CCL2, NUDT19, GSDMA, AGPAT1, SRM, GOLPH3L, VPS18, VASH2, ZC3HAV1, P2RY1, DOK6, PDZD11, C1QBP, CNR2, ZBTB26, UMODL1, LTK, STX7, INPP4B, SAT1, SH3GLB1, G2E3, RFTN2, ZFAT, LYVE1, TRIM28, APBA2, CD2AP, CDC37L1, RANBP1, EIF2AK2, POU2F2, PJA2, PSMD11, SRSF2, VAMP2, AP1G1, SREBF2, CCDC59, FILIP1, MAZ, HOMER2, ASTE1, NID2, CKLF, KLHDC10, BIRC5, C16orf54, SLC7A11, CARD11, TLR9, ZNF572, RGS17, ARF3, RPL9, PITX2, TTC27, FKBP14, LEO1, TGIF1, MCM2, FBXL4, IPO7, SFI1, ZNF384, PMAIP1, ASPDH, ABLIM1, DYNLL2, BMP8B, FGFR1OP2, DCUN1D3, BNIP2, BCL2L1, KCNA7, F13A1, TMED7, KAZN, MAP1A, KIF26B, ANO9, SLC35D1, COX18, IRAK2, ADAM11, PTPRS, UBQLN4, SLC9B2, LRIT2, FAM151B, FLI1, BANK1, TMEM8B, CLIC1, DPH2, DCP2, EIF4A3, ZC3H12C, MYH11, MFAP3L, ANKHD1, SUDS3, SGTB, BDH1, PSMB4, TRAPPC10, FOXO3B, LSR, ARHGEF26, CCDC169, GFPT1, CCT8, KIFC3, ASXL2, ZNF660, ST8SIA6, OSBP, MEF2A, SLC35E3, TMEM135, BLZF1, PRR12, CALB1, APOOL, GTF2E1, ITFG1, IFNGR2, VASH1, DDAH2, NR5A2, CUX1, RIT1, ZNF623, F2R, CENPK, RSPH3, ADCY5, DNAH14, MXD3, STAT5A, PIGB, MEX3C, TSPYL2, FYN, IFRD1, DNAJB14, NAV3, G3BP1, EGR3, AARSD1, TIMM8A, TMTC3, MNT, HLA-A, SLC39A3, ENKUR, FERMT1, DPP8, CCDC92, CMKLR1, PPP1R15B, KIF15, SMCR8, MRPL50, CSRP2, CCT4, TWSG1, HSPA1B, CLDND2, MYL4, GPR171, DLGAP3, GAS6, SLC26A2, FYCO1, LARS2, DCUN1D1, SNAPC3, VASP, MMRN1, HOOK3, ARL15, FAM177A1, TLN1, MMP25, GSR, AGAP5, KIF4B, GGA2, IRF2BPL, VTI1B, PALMD, NAP1L4, GPR88, ITGA2, HCST, RRN3, PDE8B, HNRNPA3, PEX13, PDP2, F11R, GNB2, TMSB15B, GAN, PTP4A3, TRPM4, TRIM39, ESYT1, ARID3A, IMPDH2, PIP5K1C, LEKR1, ICAM5, PARVB, RPL17, PTCD1, NOP2, RAP1GAP2, CEP44, BCL10, SLC24A1, RBPMS2, PYGM, PTCH1, SLC35D3, ETS2, PTCRA, PBXIP1, PLCH1, PLEKHA8, SEC14L2, ADD2, EBF1, DNAH5, BHLHE22, NLK, NAGK, PSMA1, IFITM3, NCOR2, MFHAS1, PHF1, NOLC1, RAP2A, RAB32, TPGS1, SKA1, CALCOCO1, GMEB1, TPM1, CTSK, MDC1, SNURF, EPSTI1, CDKN1A, ELOVL7, ZNF518B, ARHGEF38, EP300, COL6A1, CRTC2, NUDT6, EXOC6B, TNFSF9, PTS, PTGS2, CAPZA1, ATF6B, SZT2, PSMG4, LPCAT1, WBP1, SRC, NR6A1, LGMN, AHR, CFL1, OSBPL10, MCF2L, ATF3, PRKDC, ATP1B1, NBPF3, FOSB, TM9SF1, HTR2A, DLGAP1, RFC3, P2RX4, IDH3B, CCNT1, WASF3, MCM4, KDM4B, ADAMTSL3, PEAK1, PBX2, GOLGA2, SCYL2, SAXO6, TTC5, NUCKS1, ENO1, ST7L, CNIH3, TBC1D8B, ZNRF2, ZNF326, ZNF780A, PIGF, AMPH, ENO4, PEX26, SERINC3, TSLIG2, PIGC, ANKRD31, PANK3, SLC38A4, NES, CSNK2A2, RNF5, WWTR1, ZNF746, GRPEL2, ERLIN2, ZNF496, ANXA3, SRGAP1, SEPHS1, C1orf105, B3GALT4, CCR4, CSNK1E, SLC45A4
Column: 41467_2024_53158_MOESM4_ESM.xlsx-Data_9-Supplementary_Data_9_NHR2_Deletion_Gene_Regulatory_Network_Analysis

Paper: PMC11464917
